Source: Rummagene, which extracts columns of genes from supplementary tables. Genes are given as human symbols even where the study used another organism, and not in the table's order.

Genes (9): AKT1, EGFR, GSK3B, JAK3, MAPK1, MAPK3, MDM2, PIK3CA, SRC
Column: ECAM2022-2996878.pdf-3-Gene_names; ECAM2022-2996878.pdf-7-Docking

Genes (13): ACTA2, AKT1, COL1A2, COL3A1, EGFR, GAPDH, GSK3B, JAK3, MAPK1, MAPK3, MDM2, PIK3CA, SRC
Column: ECAM2022-2996878.pdf-5-Gene_names

Genes (380): ABCB1, ABCC1, ABCC9, ABCG2, ABL1, ACHE, ADORA1, ADORA2A, ADORA3, ADRA1A, ADRA1B, ADRA1D, ADRA2A, ADRA2B, ADRA2C, ADRB2, ADRB3, AGL, AHR, AKR1A1, AKR1B1, AKR1B10, AKR1C1, AKR1C2, AKR1C3, AKR1C4, AKT1, AKT2, AKT3, ALK, ALOX12, ALOX15, ALOX5, ALPL, AMY1A, APEX1, APP, AR, ARG1, ATP12A, AURKA, AURKB, AVPR2, AXL, BACE1, BCHE, BLK, C5AR1, CA1, CA12, CA13, CA14, CA2, CA3, CA4, CA5A, CA6, CA7, CA9, CAMK1, CAMK2B, CAMK4, CASK, CCR1, CCR2, CCR3, CD38, CDC25A, CDC25B, CDK1, CDK13, CDK2, CDK6, CDKL3, CDKL5, CFTR, CHEK1, CHEK2, CHRM1, CHRM2, CHRM3, CHRM4, CHRM5, CILK1, CLK1, CNR1, CNR2, CREBBP, CSF1R, CSNK2A1, CTSC, CTSG, CTSS, CXCR1, CXCR2, CYP17A1, CYP19A1, CYP1B1, CYP24A1, CYP2C19, CYP2C9, CYP2J2, CYP3A4, DAPK1, DAPK3, DGAT1, DNM1, DNPEP, DPP4, DRD1, DRD2, DRD3, DRD4, DSTYK, DYRK1A, EBP, EDNRA, EGFR, EGLN1, EIF2AK3, ELAVL1, EPHA2, EPHX2, ERN1, ESR1, ESR2, ESRRA, ESRRG, F2, FAP, FBP1, FFAR1, FKBP1A, FLT1, FLT3, FUCA1, FUCA2, G6PD, GAA, GANAB, GANC, GBA1, GBA2, GCGR, GLA, GLB1, GLO1, GPBAR1, GPR119, GPR139, GPR35, GPR88, GRK6, GRK7, GRM5, GSK3A, GSK3B, HIF1A, HIPK4, HMGCR, HRH3, HSD11B1, HSD11B2, HSD17B1, HSD17B2, HSD17B3, HSD17B7, HSP90AA1, HTR1A, HTR1B, HTR1D, HTR2A, HTR2B, HTR2C, HTR3A, HTR5A, HTR6, HTR7, HUNK, IDH1, IDO1, IGF1R, IKBKB, IL6ST, IMPDH2, INSR, IRAK1, IRAK4, JAK1, JAK2, JAK3, KCNA3, KCNA5, KCNH2, KDM4E, KDR, KISS1R, KIT, LCK, LRRK2, LSS, MAK, MAN2B1, MANBA, MAOA, MAP2K3, MAP2K6, MAP3K12, MAP3K13, MAP3K14, MAP3K15, MAP3K6, MAP3K7, MAPK1, MAPK14, MAPK3, MAPK8, MAPK9, MAPKAPK2, MAPT, MAST1, MC3R, MC4R, MC5R, MCHR1, MCL1, MDM2, MELK, MERTK, MET, MGAM, MME, MMP1, MMP12, MMP13, MMP2, MMP3, MMP9, MPG, MPO, MTNR1A, MTNR1B, MTOR, MYLK, NCOA2, NEK2, NEK6, NOS1, NOS3, NOX4, NPC1L1, NPY1R, NPY5R, NQO2, NR1H3, NR1H4, NR1I3, NR3C1, NR3C2, NTRK1, NUAK1, OPRD1, OPRK1, OPRL1, OPRM1, OXSR1, P2RX3, P2RX7, PARP1, PDE10A, PDE2A, PDE4B, PDGFRB, PDPK1, PER2, PFKFB3, PGR, PHKG2, PIK3C2G, PIK3CA, PIK3CB, PIK3CD, PIK3CG, PIK3R1, PIM1, PIM2, PIM3, PKN1, PLA2G10, PLA2G1B, PLA2G2A, PLA2G2C, PLK1, PNP, POLA1, POLB, PPARA, PPP1CA, PPP5C, PRKAA2, PRKCA, PRKCB, PRKCD, PRKCE, PRKCG, PRKCH, PRKCI, PRKCQ, PRKD3, PRKDC, PRKG1, PRMT3, PRP4K, PRPF4, PRSS1, PTAFR, PTGER2, PTGER3, PTGER4, PTGS1, PTGS2, PTK2, PTPN1, PTPRS, PYGL, RASGRP1, REN, RET, ROCK2, RORC, RPS6KA1, RPS6KA3, RPS6KB1, SBK1, SCN9A, SERPINA6, SHBG, SHH, SI, SIGMAR1, SIRT1, SLC18A3, SLC1A2, SLC22A12, SLC5A2, SLC6A2, SLC6A3, SLC6A4, SMO, SOAT1, SOAT2, SRC, SRD5A1, SRD5A2, SSTR2, STK38, STK39, SYK, TACR1, TACR2, TAOK2, TERT, TNK2, TNKS, TNKS2, TOP1, TOP2A, TRPA1, TRPM8, TRPV1, TTK, TTR, TYK2, TYMP, TYR, UGCG, UGT2B7, XDH, XIAP, YES1
Column: 2996878.f1.docx-2-Gene
Caption: Five supplementary materials were combined to a single file named “Supporting Information” (including Supplementary Material S1-Chemical Composition Library of ZBM; Supplementary Material S2-Library of Compounds with Superior Properties; Supplementary Material S3-Compounds with Superior Properties and Their Corresponding Targets; Supplementary Material S4-Details of Intersection Targets; Supplementary Material S5-Information regarding the Crucial Gene Cluster)  Click here for additional data file

Genes (410): ABCB1, ABCC1, ABCC9, ABCG2, ABL1, ACHE, ADORA1, ADORA2A, ADORA3, ADRA1A, ADRA1B, ADRA1D, ADRA2A, ADRA2B, ADRA2C, ADRB2, ADRB3, AGL, AHR, AKR1A1, AKR1B1, AKR1B10, AKR1C1, AKR1C2, AKR1C3, AKR1C4, AKT1, AKT2, AKT3, ALK, ALOX12, ALOX15, ALOX5, ALPL, AMY1A, APEX1, APH1A, APH1B, APP, AR, ARG1, ATP12A, AURKA, AURKB, AVPR2, AXL, BACE1, BCHE, BLK, C5AR1, CA1, CA12, CA13, CA14, CA2, CA3, CA4, CA5A, CA6, CA7, CA9, CAMK1, CAMK2B, CAMK4, CASK, CCNB1, CCNB2, CCNB3, CCND1, CCNE1, CCNE2, CCR1, CCR2, CCR3, CD38, CDC25A, CDC25B, CDK1, CDK13, CDK2, CDK4, CDK5, CDK5R1, CDK6, CDKL3, CDKL5, CFTR, CHEK1, CHEK2, CHRM1, CHRM2, CHRM3, CHRM4, CHRM5, CHRNA3, CHRNA4, CHRNB2, CILK1, CLK1, CNR1, CNR2, CREBBP, CSF1R, CSNK2A1, CTSC, CTSG, CTSS, CXCR1, CXCR2, CYP17A1, CYP19A1, CYP1B1, CYP24A1, CYP2C19, CYP2C9, CYP2J2, CYP3A4, DAPK1, DAPK3, DGAT1, DNM1, DNPEP, DPP4, DRD1, DRD2, DRD3, DRD4, DSTYK, DYRK1A, EBP, EDNRA, EGFR, EGLN1, EIF2AK3, ELAVL1, EPHA2, EPHX2, ERN1, ESR1, ESR2, ESRRA, ESRRG, F2, FAP, FBP1, FFAR1, FKBP1A, FLT1, FLT3, FUCA1, FUCA2, G6PD, GAA, GABBR1, GABBR2, GABRA1, GABRA2, GABRA3, GABRA5, GABRA6, GABRB2, GABRB3, GABRG2, GANAB, GANC, GBA1, GBA2, GCGR, GLA, GLB1, GLO1, GPBAR1, GPR119, GPR139, GPR35, GPR88, GRK6, GRK7, GRM5, GSK3A, GSK3B, HIF1A, HIPK4, HMGCR, HRH3, HSD11B1, HSD11B2, HSD17B1, HSD17B2, HSD17B3, HSD17B7, HSP90AA1, HTR1A, HTR1B, HTR1D, HTR2A, HTR2B, HTR2C, HTR3A, HTR5A, HTR6, HTR7, HUNK, IDH1, IDO1, IGF1R, IKBKB, IL6ST, IMPDH2, INSR, IRAK1, IRAK4, ITGA2B, ITGB3, JAK1, JAK2, JAK3, KCNA3, KCNA5, KCNH2, KDM4E, KDR, KISS1R, KIT, LCK, LRRK2, LSS, MAK, MAN2B1, MANBA, MAOA, MAP2K3, MAP2K6, MAP3K12, MAP3K13, MAP3K14, MAP3K15, MAP3K6, MAP3K7, MAPK1, MAPK14, MAPK3, MAPK8, MAPK9, MAPKAPK2, MAPT, MAST1, MC3R, MC4R, MC5R, MCHR1, MCL1, MDM2, MELK, MERTK, MET, MGAM, MME, MMP1, MMP12, MMP13, MMP2, MMP3, MMP9, MPG, MPO, MTNR1A, MTNR1B, MTOR, MYLK, NCOA2, NCSTN, NEK2, NEK6, NOS1, NOS3, NOX4, NPC1L1, NPY1R, NPY5R, NQO2, NR1H3, NR1H4, NR1I3, NR3C1, NR3C2, NTRK1, NUAK1, OPRD1, OPRK1, OPRL1, OPRM1, OXSR1, P2RX3, P2RX7, PARP1, PDE10A, PDE2A, PDE4B, PDGFRB, PDPK1, PER2, PFKFB3, PGR, PHKG2, PIK3C2G, PIK3CA, PIK3CB, PIK3CD, PIK3CG, PIK3R1, PIM1, PIM2, PIM3, PKN1, PLA2G10, PLA2G1B, PLA2G2A, PLA2G2C, PLK1, PNP, POLA1, POLB, PPARA, PPP1CA, PPP5C, PRKAA2, PRKCA, PRKCB, PRKCD, PRKCE, PRKCG, PRKCH, PRKCI, PRKCQ, PRKD3, PRKDC, PRKG1, PRMT3, PRP4K, PRPF4, PRSS1, PSEN1, PSEN2, PSENEN, PTAFR, PTGER2, PTGER3, PTGER4, PTGS1, PTGS2, PTK2, PTPN1, PTPRS, PYGL, RASGRP1, REN, RET, ROCK2, RORC, RPS6KA1, RPS6KA3, RPS6KB1, SBK1, SCN9A, SERPINA6, SHBG, SHH, SI, SIGMAR1, SIRT1, SLC18A3, SLC1A2, SLC22A12, SLC5A2, SLC6A2, SLC6A3, SLC6A4, SMO, SOAT1, SOAT2, SRC, SRD5A1, SRD5A2, SSTR2, STK38, STK39, SYK, TACR1, TACR2, TAOK2, TERT, TNK2, TNKS, TNKS2, TOP1, TOP2A, TRPA1, TRPM8, TRPV1, TTK, TTR, TYK2, TYMP, TYR, UGCG, UGT2B7, XDH, XIAP, YES1
Column: 2996878.f1.docx-3-Target_cluster_of_better_properties_compounds

Genes (1550): AAAS, ABCA1, ABCA3, ABCB1, ABCB11, ABCB4, ABCC1, ABCC2, ABCC3, ABCC6, ABCC8, ABCC9, ABCG1, ABHD5, ABLIM1, ACADVL, ACD, ACE, ACE2, ACHE, ACP5, ACTA1, ACTA2, ACTB, ACTC1, ACTG2, ACTN2, ACTN4, ACVR1, ACVRL1, ADA, ADA2, ADAM33, ADAM8, ADAMTS13, ADAMTS17, ADAMTS19, ADAMTS9, ADCY10, ADCYAP1, ADGRB3, ADGRG6, ADGRV1, ADIPOQ, ADK, ADM, ADORA1, ADORA2B, ADRB1, ADRB2, ADRB3, ADSS1, AFF4, AFP, AGAP3, AGER, AGT, AGTR1, AGTR2, AHI1, AKAP10, AKAP13, AKR7A3, AKT1, ALB, ALDH1A1, ALDH1A2, ALDH2, ALK, ALKAL2, ALMS1, ALOX15, ALOX5, ALX1, AMBP, AMER2, AMN1, ANGPT1, ANGPT2, ANKRD1, ANO1, ANOS1, ANXA1, ANXA2, ANXA3, ANXA4, ANXA5, ANXA6, AP3D1, AP5S1, APC, APELA, APEX1, APOA1, APOA4, APOB, APOE, APOH, APOL1, AQP1, AQP3, AQP5, AR, ARCN1, AREG, ARFIP1, ARG1, ARHGAP31, ARHGAP39, ARMC8, ARSB, ASCL1, ASPM, ATF1, ATF3, ATF6, ATM, ATP11A, ATP12A, ATP13A3, ATP4A, ATP5F1A, ATP5IF1, ATP5ME, ATP5PO, ATP8B1, ATPAF1, AXL, B2M, B4GALT7, BACH2, BAG3, BAX, BBIP1, BBS10, BBS2, BCL2, BCL2L1, BCL6B, BDNF, BEST4, BEX5, BGLAP, BIRC5, BLMH, BLOC1S3, BLOC1S5, BLOC1S6, BMP1, BMP2, BMP4, BMP6, BMP7, BMPR1A, BMPR1B, BMPR2, BNIPL, BPI, BRAF, BRCA1, BRCA2, BSCL2, BTNL2, C2, C3, C4A, CA13, CA4, CACNA1C, CACNA1H, CACNB4, CACYBP, CADM1, CALCA, CALM2, CALML3, CALR, CAPN3, CAPN5, CASKIN1, CASP1, CASP10, CASP3, CASP8, CASP9, CASR, CAT, CAV1, CAV3, CBL, CBLL1, CBR3, CBS, CBX8, CCDC177, CCKAR, CCL11, CCL17, CCL18, CCL2, CCL20, CCL22, CCL27, CCL3, CCL4, CCL5, CCN2, CCN4, CCNC, CCND1, CCNG1, CCNL1, CCR1, CCR2, CCR3, CCR4, CCR5, CCR6, CCR7, CD14, CD163, CD247, CD274, CD28, CD33, CD34, CD36, CD4, CD40, CD40LG, CD44, CD47, CD79A, CD80, CD86, CD8A, CDC42, CDH1, CDH2, CDH5, CDK1, CDKN1A, CDKN1B, CDKN2A, CDKN3, CDX2, CEACAM3, CEBPB, CELA2A, CEP104, CEP57, CER1, CFAP91, CFAP95, CFH, CFTR, CGA, CHAT, CHD7, CHEK2, CHGA, CHI3L1, CHIT1, CHRM3, CHRNA3, CHRNA5, CHRNA7, CIMAP3, CKM, CLCN1, CLCN2, CLCN5, CLCN6, CLDN4, CMA1, CMPK1, CNOT7, COA1, COL10A1, COL11A1, COL18A1, COL1A1, COL1A2, COL25A1, COL2A1, COL3A1, COL4A1, COL4A3, COL4A5, COL5A1, COL6A1, COL6A2, COL6A3, COMP, COMT, COPA, COX5A, CP, CPS1, CPSF6, CR1, CREBBP, CRELD1, CRH, CRP, CRPPA, CRYAB, CSF1, CSF2, CSF2RA, CSF2RB, CSF3, CSF3R, CSRP3, CST3, CTC1, CTLA4, CTNNB1, CTSB, CTSG, CTSL, CUL4A, CX3CL1, CX3CR1, CXCL1, CXCL10, CXCL12, CXCL2, CXCL5, CXCL8, CXCL9, CXCR1, CXCR2, CXCR3, CXCR4, CYBA, CYBB, CYCS, CYP19A1, CYP1A1, CYP1A2, CYP1B1, CYP2A6, CYP2B6, CYP2C19, CYP2C8, CYP2C9, CYP2D6, CYP2E1, CYP3A4, CYP3A5, CYP3A7, CYP4A11, CYP7A1, CYP7B1, CYREN, DAAM2, DACH2, DAP3, DAPK2, DCAF12L2, DCN, DDIT3, DDR1, DEFB1, DEFB4A, DES, DHCR24, DHX9, DICER1, DIPK1A, DIPK1C, DKC1, DKK1, DLC1, DLEC1, DLK1, DLL4, DLX6, DMD, DMRTA2, DMTN, DNAH11, DNAH8, DNAH9, DNAJA1, DNAJB1, DNASE1, DNMT1, DNMT3A, DNMT3B, DPP4, DPP9, DPPA5, DRC11, DRD2, DSG2, DSP, DTNBP1, DUSP23, DUSP6, DYNC2H1, DYNC2I1, E2F1, EBPL, ECE1, EDN1, EDN3, EDNRA, EDNRB, EGF, EGFL8, EGFR, EGR1, EGR3, EIF2AK4, EIF4G1, ELANE, ELMOD2, ELN, EMCN, EMILIN3, EMX2, ENG, ENO2, ENPEP, ENPP1, ENPP2, ENTPD1, EOMES, EP300, EPHX1, EPHX2, EPO, EPX, ERBB2, ERCC6, ERVH48-1, ESR1, ESRRA, ETS1, EXOSC3, EYA1, EZH2, EZR, F10, F13A1, F2, F2R, F2RL1, F3, F5, F8, FABP3, FADD, FAM111B, FAM124A, FAM13A, FAM162B, FAM163A, FARSA, FARSB, FAS, FASLG, FAXC, FBLN5, FBN1, FBXL13, FBXL3, FBXO30, FCER2, FCGR2A, FFAR1, FGA, FGB, FGF10, FGF12, FGF2, FGF20, FGF23, FGF5, FGF7, FGF8, FGF9, FGFR1, FGFR2, FGFR3, FHIT, FIP1L1, FKRP, FKTN, FLCN, FLNA, FLNB, FLNC, FLRT2, FLT1, FLT3, FLT4, FMO1, FMO2, FMO4, FMOD, FMR1, FN1, FNDC3A, FOS, FOXC1, FOXC2, FOXF1, FOXH1, FOXJ1, FOXP1, FOXP3, FRMD7, FRRS1L, FRS3, FSHR, FTL, FURIN, FUT9, G6PC1, GAA, GABRA1, GABRB2, GABRD, GABRG2, GABRR1, GADD45A, GANAB, GAPDH, GARIN1B, GAST, GATA2, GATA3, GATA4, GATA6, GATAD1, GBA1, GC, GCLM, GDE1, GDF15, GDF2, GFI1, GGT1, GHR, GHRL, GHSR, GIP, GJA1, GJA5, GJB2, GJC1, GJE1, GLA, GLI3, GLRA3, GLUL, GNAI2, GNAQ, GNL2, GNPDA2, GNRH1, GNRHR, GPM6A, GPR173, GPR84, GPT, GPX1, GPX2, GREM1, GRIK3, GRIN1, GRIN2A, GRIN2D, GRP, GRPR, GSK3A, GSK3B, GSN, GSR, GSTA1, GSTA2, GSTK1, GSTM1, GSTM2, GSTM3, GSTO1, GSTP1, GSTT1, GUSB, GZMB, H1-4, H2AC18, H2AX, HABP2, HAMP, HAND2, HAVCR2, HBA1, HBB, HBG2, HCAR2, HCLS1, HCN2, HCN4, HCRT, HDAC2, HDAC7, HDAC9, HELZ, HEXIM1, HFE, HGF, HIF1A, HJV, HLA-A, HLA-B, HLA-C, HLA-DPA1, HLA-DPB1, HLA-DQA1, HLA-DQB1, HLA-DRB1, HLA-DRB5, HLA-G, HMCES, HMGA2, HMGB1, HMGCLL1, HMOX1, HMX2, HNRNPA2B1, HNRNPCL1, HOOK3, HOXA2, HOXB7, HOXB9, HP, HPGD, HPS1, HPS3, HPS4, HPS5, HPS6, HRAS, HRH2, HS6ST1, HSD11B1, HSP90AA1, HSPA1A, HSPA1L, HSPA4, HSPA5, HSPA8, HSPB1, HSPD1, HSPE1, HSPG2, HSPH1, HTR1B, HTR1F, HTR2A, HTR2B, HTR5A, HYDIN, ICAM1, ICOS, IFIH1, IFITM1, IFNA1, IFNA2, IFNG, IFNGR1, IFNGR2, IFRD1, IFT140, IFT43, IFT54, IGF1, IGF1R, IGF2, IGFBP3, IGFBP5, IGFBP7, IGSF21, IHH, IL10, IL11, IL12A, IL12B, IL12RB1, IL12RB2, IL13, IL13RA2, IL15, IL17A, IL17F, IL17RA, IL18, IL1A, IL1B, IL1R1, IL1RN, IL2, IL22, IL23A, IL23R, IL26, IL2RA, IL2RB, IL2RG, IL3, IL33, IL4, IL4R, IL5, IL6, IL6R, IL9, INPP5E, INPP5F, INS, INSL6, INSR, INVS, IREB2, IRF1, IRF5, IRF9, ITGA2, ITGA3, ITGA8, ITGAL, ITGAM, ITGAV, ITGB1, ITGB3, ITGB3BP, ITGB6, JAG1, JAK2, JAK3, JAM2, JUN, KAT2B, KCNA7, KCND2, KCNH2, KCNH5, KCNJ11, KCNJ2, KCNK3, KCNMA1, KCNN4, KCNQ1, KCNV1, KCTD3, KDM6A, KDR, KHDRBS2, KIAA0040, KIAA1549, KIAA1755, KIF20A, KIF21A, KIF7, KIT, KITLG, KL, KLF2, KLHL2, KLHL27, KLHL42, KLHL7, KLRG2, KNG1, KRAS, KREMEN1, KRIT1, KRT18, KRT19, KRT2, KRT7, KRT8, KYAT1, L1CAM, L1TD1, LACTB, LAMA2, LAMA3, LAMP2, LAP3, LBP, LBR, LCAT, LCK, LCN2, LCTL, LDB2, LDB3, LEMD1, LEP, LEPR, LGALS3, LHFPL6, LHX1, LIM2, LINGO2, LIPA, LIPH, LMNA, LOX, LOXL2, LPAR1, LPCAT1, LPIN1, LPL, LRBA, LRP5, LRRC55, LRRC56, LRRK2, LRRTM1, LSM1, LTA, LTBP1, LTBP2, LTBP4, LTF, LYN, LYPLA1, LYZL6, MACROH2A1, MANEAL, MAP1B, MAP1LC3C, MAP2K1, MAP3K4, MAP3K8, MAPK1, MAPK12, MAPK14, MAPK3, MAPK7, MAPK8, MAPKBP1, MAPRE3, MAPT, MARS1, MB, MBL2, MDK, MDM2, ME1, MECP2, MED13L, MEFV, MEN1, MEOX1, MEPCE, MESP1, MET, MEX3D, MGAT2, MGMT, MGP, MIF, MKI67, MKRN3, MME, MMP1, MMP12, MMP14, MMP2, MMP3, MMP7, MMP8, MMP9, MNX1, MPL, MPO, MRC1, MRPS18C, MT-ATP6, MT-CO1, MT-CO2, MT-CO3, MT-ND1, MT-ND5, MTF2, MTHFD1L, MTHFR, MTOR, MTX2, MUC1, MUC15, MUC3A, MUC4, MUC5AC, MUC5B, MUSK, MYBPC3, MYC, MYD88, MYH11, MYH6, MYH7, MYL12B, MYL2, MYL3, MYLK, MYO1E, MYO5A, MYORG, MYPN, MYRF, NAGLU, NALF1, NAMPT, NAP1L2, NAT2, NBAS, NCAN, NCF1, NCOA1, NDUFAF6, NELFA, NES, NEU1, NEURL3, NEUROG2, NEXN, NF1, NF2, NFE2L2, NFKB1, NFKBIA, NFU1, NGLY1, NHERF1, NHERF2, NHP2, NHSL2, NIPBL, NIT2, NKAIN3, NKX2-1, NKX2-5, NLRC4, NLRP3, NMBR, NME8, NOD2, NOL4, NOP10, NOS1, NOS2, NOS3, NOTCH1, NOTCH2, NOX1, NOX4, NPAS2, NPC1, NPFFR2, NPHP4, NPHS1, NPHS2, NPM1, NPPA, NPPB, NPPC, NPTX2, NQO1, NR1H3, NR1H4, NR1I2, NR1I3, NR2F1, NR2F2, NR3C1, NR3C2, NR5A1, NRAS, NRCAM, NRG1, NSD1, NSMCE3, NSMF, NT5DC1, NTF3, NTS, NUCLEOLIN, NUP107, NUP153, NWD2, OAT, OLIG3, OPRM1, ORM1, OSMR, OSTF1, OXT, P2RY2, PABPC4L, PABPC5, PAFAH1B1, PAFAH1B2, PAH, PAPPA, PARD6G, PARG, PARK7, PARN, PARP1, PAX2, PAX3, PAX6, PBX1, PCDHB14, PCYOX1, PDCD1, PDE4A, PDE4D, PDE5A, PDGFA, PDGFB, PDGFRA, PDGFRB, PDLIM1, PDPN, PECAM1, PF4, PFKFB3, PGF, PGR, PGRMC1, PHF14, PHOX2A, PIEZO1, PIK3C2A, PIK3CA, PIK3CG, PIP4K2A, PITX2, PKD1, PKD2, PKHD1, PKP2, PLA2G1B, PLA2G2A, PLA2G4A, PLA2G5, PLA2G7, PLA2R1, PLAAT5, PLAT, PLAU, PLAUR, PLCL1, PLD2, PLEC, PLG, PLN, PLOD1, PLTP, PLXNB2, PMS2, PNN, PNP, PODXL, POLG, POMC, PON1, POR, POSTN, POU3F1, POU3F3, POU5F1B, PPARA, PPARG, PPIL4, PPP1CB, PPP1R3D, PPP1R9B, PPP2R1B, PRDM14, PRELP, PRF1, PRG2, PRKACA, PRKAG2, PRKAR1A, PRKCA, PRKCD, PRKDC, PRKG1, PRKN, PRL, PRMT3, PRODH, PROK2, PROKR2, PROS1, PRSS1, PRSS12, PRTN3, PSEN2, PSIP1, PSMB8, PSMC4, PSMC6, PSMD12, PSMD13, PTBP2, PTCH1, PTCHD1, PTEN, PTGDR, PTGER1, PTGER2, PTGER3, PTGER4, PTGES2, PTGFR, PTGIR, PTGS1, PTGS2, PTH, PTPN11, PTPN2, PTPN22, PTPN3, PTPRC, PTPRO, PTX3, PYM1, RAB1B, RAB27A, RAC2, RAD21, RAD50, RAF1, RAI1, RALB, RANBP6, RAPGEF4, RAPSN, RARA, RARB, RARG, RASGRP1, RASSF10, RAX, RB1, RBFOX3, RBM12, RBM20, RBM3, RBM34, RBP2, RBP4, RCBTB1, RDH14, RELA, REN, RET, RETN, RFLNB, RHOA, RIOK2, RIT1, RNASE3, RNASEH1, RND1, RNF115, RNF175, RORB, RPA1, RPE, RPGRIP1L, RPL28, RPL36A-HNRNPH2, RPL5, RPRML, RPS27A, RPS6KA3, RPS6KA6, RPSA, RRM2B, RSPO2, RSRC1, RTEL1, RTP1, RUNX2, RYR1, RYR2, S100A1, S100A10, S100A11, S100A12, S100A4, S100A6, S100A8, S100A9, S1PR3, S1PR5, SARS2, SART3, SBDS, SC5D, SCAF1, SCARB1, SCARB2, SCGB1A1, SCGB3A2, SCGN, SCN1A, SCN1B, SCN2A, SCN3A, SCN4A, SCN5A, SCNN1A, SCNN1B, SCNN1G, SCUBE3, SCYL1, SDC4, SDCCAG8, SDHA, SEC14L3, SELE, SELP, SEMA3A, SEMA3E, SENP7, SERPINA1, SERPINA3, SERPINA6, SERPINB1, SERPINC1, SERPINE1, SERPINF2, SERPINH1, SETBP1, SETD2, SFRP1, SFTPA1, SFTPA2, SFTPB, SFTPC, SFTPD, SGCB, SGCD, SGK1, SH2B3, SH3YL1, SHH, SHISA6, SHOX, SIAH1, SIGLEC5, SIPA1L1, SIRT1, SIX6, SLC11A1, SLC12A1, SLC12A2, SLC12A5, SLC17A5, SLC20A2, SLC22A1, SLC22A7, SLC25A13, SLC25A53, SLC26A3, SLC26A4, SLC26A9, SLC2A1, SLC34A1, SLC34A2, SLC35D3, SLC40A1, SLC4A1, SLC4A3, SLC4A4, SLC67A1, SLC6A14, SLC6A4, SLC7A7, SLC9A3, SLCO1A2, SLCO2A1, SLPI, SMAD1, SMAD2, SMAD3, SMAD4, SMAD7, SMAD9, SMARCA1, SMARCA5, SMARCAL1, SMC2, SMC3, SMC5, SMIM14, SMN2, SMPD1, SNAI1, SNAI2, SNCA, SNTG1, SNX2, SOCS1, SOCS3, SOD1, SOD2, SOD3, SOS1, SOX2, SOX9, SP140L, SP3, SP8, SPARC, SPINK1, SPINK2, SPP1, SPPL2C, SRA1, SRC, SST, SSTR1, ST13, ST14, ST3GAL5, STAC3, STAR, STAT1, STAT3, STAT4, STAT5B, STAT6, STIMATE-MUSTN1, STING1, STN1, STRA6, STUB1, STX1A, SULT1A1, SULT2A1, SV2B, SYN1, SYP, SYPL1, TAC1, TAC3, TACR2, TAF9B, TAFAZZIN, TAGLN2, TAMM41, TAP1, TAP2, TBX1, TBX20, TBX21, TBX4, TBX5, TCAP, TCEAL1, TCF15, TCF4, TCIRG1, TEK, TENT4B, TERF1, TERT, TET2, TF, TGFA, TGFB1, TGFB1I1, TGFB2, TGFB3, TGFBR1, TGFBR2, TGFBRAP1, TGIF1, TGM1, TGM2, THAP9, THBD, THBS1, THBS2, THOC6, THPO, THRB, THY1, TIMP1, TIMP2, TIMP3, TINF2, TKT, TKTL1, TLL1, TLR1, TLR2, TLR3, TLR4, TLR5, TLR9, TMEM178A, TMEM18, TMEM250, TMEM43, TMEM67, TMEM87A, TMPRSS11E, TNC, TNF, TNFRSF11A, TNFRSF11B, TNFRSF13B, TNFRSF1A, TNFRSF1B, TNFRSF6B, TNFSF10, TNFSF11, TNFSF13B, TNFSF15, TNNC1, TNNI3, TNNT2, TOLLIP, TOR1A, TP53, TP63, TPH1, TPM1, TPO, TPPP3, TRADD, TRAF3IP2, TRB, TRIM21, TRMT10B, TRPC6, TRPC7, TRPM2, TRPM4, TRPV1, TRPV4, TSC1, TSC2, TSLP, TTC29, TTN, TTR, TUBB2A, TUBB2B, TUBB3, TUT4, TVP23A, TXN, TXNRD1, TYMP, TYR, UBE2D2, UBL5, UBR1, UGDH, UGT1A1, UGT1A10, UGT1A6, UGT1A7, UGT1A8, UGT2B28, UGT3A1, UMOD, UNC119, UNCX, UNG, UQCRHL, USB1, UTF1, UTS2, VARS2, VASP, VCAM1, VCAN, VCL, VCP, VCX, VCX3A, VDR, VEGFA, VEGFB, VEGFC, VENTX, VGF, VGLL1, VHL, VIM, VIP, VPS45, VWF, WNT1, WNT3, WNT3A, WNT5A, WNT7B, WNT8A, WRAP53, WT1, XBP1, XCL2, XDH, XKR4, XKRX, XPR1, XRCC1, XRCC4, YME1L1, ZAP70, ZBED11, ZCCHC8, ZEB2, ZFP14, ZFP2, ZFPM2, ZFX, ZFY, ZMPSTE24, ZNF280C, ZNF287, ZNF385D, ZNF436, ZNF483, ZNF519, ZNF521, ZNF600, ZNF785, ZNF804A, ZSCAN21, ZYG11A
Column: 2996878.f1.docx-3-Target_cluster_of_disease

Genes (134): ABCB1, ABCC1, ABCC9, ACHE, ADORA1, ADRB2, ADRB3, AKT1, ALK, ALOX15, ALOX5, APEX1, AR, ARG1, ATP12A, AXL, CA13, CA4, CCND1, CCR1, CCR2, CCR3, CDK1, CFTR, CHEK2, CHRM3, CHRNA3, CREBBP, CTSG, CXCR1, CXCR2, CYP19A1, CYP1B1, CYP2C19, CYP2C9, CYP3A4, DPP4, EDNRA, EGFR, EPHX2, ESR1, ESRRA, F2, FLT1, FLT3, GAA, GABRA1, GABRB2, GABRG2, GANAB, GBA1, GLA, GSK3A, GSK3B, HIF1A, HSD11B1, HSP90AA1, HTR1B, HTR2A, HTR2B, HTR5A, IGF1R, INSR, ITGB3, JAK2, JAK3, KCNH2, KDR, KIT, LCK, LRRK2, MAPK1, MAPK14, MAPK3, MAPK8, MAPT, MDM2, MET, MME, MMP1, MMP12, MMP2, MMP3, MMP9, MPO, MTOR, MYLK, NOS1, NOS3, NOX4, NR1H3, NR1H4, NR1I3, NR3C1, NR3C2, OPRM1, PARP1, PDGFRB, PFKFB3, PGR, PIK3CA, PIK3CG, PLA2G1B, PLA2G2A, PNP, PPARA, PRKCA, PRKCD, PRKDC, PRKG1, PRMT3, PRSS1, PSEN2, PTGER2, PTGER3, PTGER4, PTGS1, PTGS2, RASGRP1, REN, RET, RPS6KA3, SERPINA6, SHH, SIRT1, SLC6A4, SRC, TACR2, TERT, TRPV1, TTR, TYMP, TYR, XDH
Column: 2996878.f1.docx-3-Intersection_target

Genes (46): ABCB1, ADRB2, AKT1, AR, CCND1, CREBBP, CYP19A1, CYP2C9, CYP3A4, EGFR, ESR1, F2, GSK3B, HIF1A, HSP90AA1, ITGB3, JAK2, JAK3, KDR, KIT, LRRK2, MAPK1, MAPK14, MAPK3, MAPK8, MAPT, MDM2, MMP1, MMP2, MMP3, MMP9, MPO, MTOR, NOS1, NOS3, NR3C1, PGR, PIK3CA, PPARA, PRKCA, PTGS1, PTGS2, REN, SIRT1, SRC, TERT
Column: 2996878.f1.docx-4-Supplementary_Material_Table_S5_Information_Regarding_the_Crucial_Gene_Cluster

Paper: PMC9722288
